Source: Rummagene, which extracts columns of genes from supplementary tables. Genes are given as human symbols even where the study used another organism, and not in the table's order.

Genes (5): BRAF, EGFR, KRAS, NF1, PIK3CA
Column: bmj-38-6-382.nxml--Unnamed_0
Caption: and these mutations are associated with increased sensitivity to tyrosine kinase inhibitors in patients5 (**Table 6**)  Comparison of the Most Frequently Detected Mutations With International and National LiteratureMutationsKRASEGFRPIK3CABRAFNF1

Paper: PMC8880901
